Gene lists read by software from the paper's tables and supplementary files (Rummagene). Names were converted to human gene symbols, whatever the organism studied; row order is not kept.

Genes (19): AKAP12, ANO1, ARHGEF40, CAMSAP2, CRABP2, CRYAB, EFNB2, FLRT3, GPC1, GRB10, GSR, LAMP5, LYPD3, MAP4K4, MLLT11, NDRG1, OLR1, PLAT, RHBDF1
Column: CMMM2022-9774219.nxml--Gene_symbol
Caption: including ERP29, TMED2, SLC39A14, AACS, CNPY2, PTHLH, SLC25A3, PBK, LAMP3, CAMSAP2, GRB10, and TMEM106C (**Table 2**)  Survival-associated gene signature screening using forward selectionERP29TMED2SLC39A14AACSCNPY2PTHLHSLC25A3PBKLAMP3CAMSAP2GRB10TMEM106CGSRALG6SLC39A8PSMA5TSFMXPO7STX18

Genes (19): AACS, ALG6, CAMSAP2, CNPY2, ERP29, GRB10, GSR, LAMP3, PBK, PSMA5, PTHLH, SLC25A3, SLC39A14, SLC39A8, STX18, TMED2, TMEM106C, TSFM, XPO7
Column: CMMM2022-9774219.nxml--Gene

Paper: PMC9343208
